Gene lists read by software from the paper's tables and supplementary files (Rummagene). Names were converted to human gene symbols, whatever the organism studied; row order is not kept.

Genes (14): CCL11, CCL2, CCL3, CCL4, CCL5, CXCL1, IL10, IL13, IL17A, IL2, IL3, IL4, IL5, IL6
Column: v1.xml-Table_1-Cytokines_and_chemokines

Paper: PMC4783243
